Paper: PMC2553198
Gene lists read by software from the paper's tables and supplementary files (Rummagene). Names were converted to human gene symbols, whatever the organism studied; row order is not kept.

Column: pone.0003329.s011.xls-Sheet1-Unnamed_1
Caption: enriched in the corresponding cell types derived from the human cortex (Fig. S1 and **Table S7**)  Concordant Expression Patterns in Cultured Human Cortical Cell Types and the Allen Brain Atlas(0.07 MB XLS)  Click here for additional data file
Genes (286): TRANK1 CYFIP2 CHN1 GJA1 ACTB TNFAIP6 CLK1 CCND3 SLC6A20 DBI PGPEP1 KCNE2 CLDN5 DNAJC11 ATP6V1G2 SGK1 SIX2 COL8A1 CFH ARHGDIB RNF13 TTC21A TGFBI MBP CALM2 MTRR MFGE8 DAAM2 NEU3 SLC26A11 ACAD8 EEF2 OLIG2 PRKACA NDRG1 MAP2K6 GFAP CSRP1 DUSP22 GAP43 SNRPN ATP1A2 FZD4 ATP6V0B UCHL1 HCN2 LRP11 SYT11 ABCA4 EFS GPR162 KYNU FADS1 HEMK1 CST3 FRMD4B NOTCH2 CTSD ACACB ANLN PACS2 FBXW5 CERS2 SQSTM1 EMX2 BCAN LRP10 CLDN2 AQP4 TCN2 CLIC4 RYR2 MPC2 PLA2G7 ITGB5 PBXIP1 PEX16 COL9A3 MOBP KDR KIFC2 CD81 OPALIN PTMA MYO5A RBP1 DNALI1 GRIA3 ALCAM ELOVL7 SYNGR3 LHX9 NRBP2 FOLR1 CNTN2 TUBA4B OPRD1 ATP1A4 HES6 SPARCL1 SHANK2 NDRG4 ENO2 GLUL CAMK2B UGT8 TMEM63A APOE LBP TXNIP DOK1 FXYD1 CAMK2A OLIG1 CENPF S100A16 GGH TMEM237 SOX10 TMBIM6 KIF9 OTX2 LUM MADD CCNT2 NID2 WFDC2 ZSCAN22 CSRP2 GATM HABP4 DISP2 CAB39L QDPR CPLX1 MLPH CALML4 TALDO1 PRDX6 NAPB PLPP3 AIRE MAPRE3 CLU FLYWCH1 PCOLCE C1QA CALCOCO1 IFNAR1 CHST12 SLC22A17 APOD ITGAM GLDC P4HB ATP5F1B PTGFRN FA2H MATN4 GSN STEAP2 ACAA2 ST6GALNAC2 RAB11B SPARC GRIA2 GPR37 DPP6 MSX1 DRD5 MAP2K4 GJB1 PERP RNF122 APP ALAS1 SULF1 SRRM1 UBE2C TTYH2 GABARAPL1 GLTP TUBA4A PRLR ELF5 PACSIN1 GPR37L1 SMARCA2 TTR RTN1 CHGB NEFL MAP2K1 ATP6V0E1 EPHX1 SYP MUS81 MCAM S1PR5 COPZ2 PTGDS CRYAB NKX2-1 SELENOP REPS2 MOG SLC24A5 PRKAR1B ACE SPAG9 GRIA4 SYT1 YWHAG COL8A2 NCAN ST8SIA2 LEPR HMGCS1 CLDN1 SNAP25 CX3CL1 FHAD1 TRPV4 SPINT2 SH3GL2 RNASET2 LGALS3BP PCOLCE2 SERINC5 FAIM2 MAG ADD2 CTSC STRA6 FUS SLC39A12 FABP5 RSPH6A NEK11 TSPAN2 KL STAB1 ARRDC3 CDH3 CHST1 BEX2 NXN CD63 PSAP ABCA2 LAMP1 FBXO22 MAL MXRA8 ARHGEF10 KCNN3 PTPRN IGFBPL1 ATL2 GC ALDOC EGR1 CILK1 PLEKHG3 NPC1 F5 SOSTDC1 SOX8 OMG PLTP PCYT2 MAGI1 PLEKHB1 SRSF11 SLCO1C1 EZR F13A1 MYO7A GRIN2B CLSTN3 SYNE2 OPTC NDFIP1 ID3 CPQ SEPTIN4

Column: pone.0003329.s010.xls-sheet1-Table_S6_Genes_with_Significant_Age-Related_Expression_Changes_in_Humans_Rhesus_Macaques_and_Mice
Caption: only 154 were significantly associated with aging in all three species (Fig. 1a and **Table S6**)  Genes with Significant Age-Related Expression Changes in Humans, Rhesus Macaques, and Mice(0.08 MB XLS)  Click here for additional data file
Genes (144): DTX4 FBXO28 CSNK2A1 RASSF5 TTL ADRA2A RAB14 TPBG UCHL5 ADCY2 LDLRAD4 MPPED1 CANX ROCK2 BICD2 CALB1 FUS C1orf21 CDC42 GPRC5B ZNF148 VEZT NTRK2 UBE2F TPP1 CRTAP TYW2 ARMC8 GRK3 GOSR2 TMEM14B SLC36A1 DOP1B ANKRD6 ZNF697 RASGRP1 RAB22A ZDHHC4 CLTC NPTX2 ARHGAP32 COG8 ZFP64 SCG3 SIPA1L2 TRIB1 DYRK2 ABHD14A NFIB ATP8A2 ADD3 EIF1AX TGFBRAP1 NMT1 COG1 LRRC8A SFXN4 CSTF3 DUSP14 PCSK2 ETF1 KBTBD7 LANCL2 CCNY RNASEH1 OPN3 MAGI1 CSNK1G1 MTA3 CSNK2A2 ACAD9 DLG3 DNAJC27 MTF2 TACC1 TRNT1 PDIA6 CALU TRIM44 MKRN1 RPS9 DCAF10 ANKRD28 PTPN3 PPP3CB MED8 YIPF3 MFAP1 ASPHD2 AKT3 KBTBD6 PDE4DIP GFPT1 ZNF436 MB21D2 APOD EIF3K SERBP1 HMGCR KLHDC3 INTS5 CNPY2 SLC35A2 RNF41 DDX54 MED27 UBE2Q1 PA2G4 DCTN4 SAP18 PDE8B NRG3 KPNA6 RDX SNRPA1 NPTXR VMP1 RTN4RL1 IPO11 GALNT2 HLF AIFM1 TRAF3 THUMPD3 PAK5 SLC35B4 AACS UXS1 TUBA4A SCAPER ARPP21 GOLGA1 SGTB IDH2 MAGEH1 TRIB2 CAMK4 MARCHF1 PLCL2 RALA CBX6 KIAA1217 CAMSAP1 GSS

Column: pone.0003329.s015.xls-data-Table_S11_Age-Related_Gene_Expression_Changes_Classified_by_Neurotransmitter_Type
Caption: robustly age-regulated group corresponded to genes involved in GABA-mediated inhibitory neurotransmission (Fig. 5a and **Table S11**)  Age-Related Gene Expression Changes Classified by Neurotransmitter Type(0.05 MB XLS)  Click here for additional data file
Genes (80): CHRNA5 TGFB2 HTR3A GATM GLYAT SLC6A1 CALB1 DDX1 GABRR2 GABRB2 HTR4 PNOC OPA1 GPRC5B DCAF6 GABRA1 ALDH1L1 GLDC CALY ARL6IP5 CHRNA3 GRIK1 SLC25A22 GCAT GABRG2 GRIA4 TAC1 SNCAIP SLC32A1 GRIN2B GABARAPL1 GRIA2 CDK5R1 TAC3 GRIA1 FOLH1 GABARAPL2 NSG1 GABRG1 GABRB3 HOMER2 HTR2C GRID1 CCKBR GRM3 ALDH5A1 GPR158 GLRA1 CHRNA1 PDPR SLC1A3 SST HOMER3 GCLC GART VIP SHMT1 GABRA4 TRAK2 CHRM1 GAD1 GRM8 AGRN GLRB GAD2 JAKMIP1 CPQ GABRA5 GRIA3 PICK1 GABRA2 DRD2 SLC1A2 NAALAD2 GRM1 ACHE SLC1A1 MOXD1 GRIN1 HOMER1

Column: pone.0003329.s012.xls-human-Gene
Caption: on 1,000 replications (see Methods). The primary data and hypergeometric-based estimates are provided in **Tables S8**  Age-Related Expression Changes of Genes Enriched in Specific Cortical Cell Types In Vivo(0.12 MB XLS)  Click here for additional data file
Genes (230): CA2 LUM RTN1 ACAD8 GRIA3 UBE2C TMEM237 SYT1 MAP2K4 GLTP TXNIP ALCAM ATP1A2 EMX2 HMCES TMBIM6 PACS2 APP SH3GL2 NXN CST3 RNASET2 ZSCAN22 CX3CL1 FA2H ABCA2 FAIM2 PCOLCE2 NEFL PRDX6 CLDN1 OMG CD81 SYNGR3 CAMK2B FRMD4B P4HB CPLX1 NID2 GFAP TUBA1A SOX10 MXRA8 FOLR1 CALML4 FUS MYRF KIF9 TTYH2 CSRP1 MARF1 APOD MSX1 DAAM2 HMGCS1 PRLR MOG PTGDS ARHGEF10 FLYWCH1 CYRIA SPINT2 ATP6V0B SRSF11 CCNT2 ECRG4 MCAM ALDOC CLIC4 COL8A2 NOTCH2 KIFC2 CHST1 FBXW5 TNFAIP6 TSPAN2 NPC1 PRKAR1B LGALS3BP SNRPN EPHX1 KL GRIA2 PBXIP1 CAB39L ACTC1 OLIG2 CCND3 CLSTN3 OPALIN RAB6A BCAN QDPR BMERB1 FBXO22 SMARCA2 JUND MUS81 GAP43 ACTB PTGFRN ATP6V1G2 PLTP NCAN CNP EEF2 SLC26A11 SNAP25 GLDC TUBA4A CLDN5 AQP4 DBI PLEKHB1 BEX2 GJA1 MAP2K1 FABP5 CSRP2 CAMK2A COL8A1 MBP NRBP2 ADD2 HABP4 PACSIN1 GGH SULF1 CALM2 ITGAM ELOVL7 CHST12 ENO2 MYO7A MAG FXYD1 ANLN SELENOP CFH QKI SELPLG GRIN2B SYNE2 LRP11 PCYT2 F13A1 MADD GLUL HCN2 SYT11 KDR LAMP1 GABARAPL1 RAB6C SLC22A17 PERP NAPB CILK1 SRRM1 SQSTM1 RYR2 GSN ALAS1 SPARCL1 REPS2 PSAP PLPP3 MPC2 CENPF PTPRN PRKACA SPAG9 MAP2K6 MAL ATP5F1B PEX16 CTSC RSPH9 SYP CRYAB NSG2 DPP6 FAM219B SPARC CTSD EZR CPQ SLCO1C1 PEX5L EGR1 MAPRE3 TMEM234 PLA2G7 YWHAG NDRG1 CNTN2 IFNAR1 JAKMIP1 PTMA UCHL1 ATP6V0E1 MTRR GRIA4 ERMN EPCIP ITGB5 MYO5A RBP1 S100A16 LEPR SIX2 RAB11B APOE NEU3 FADS1 DNAJC11 TALDO1 CCP110 MAGI1 CHGB MOBP WFDC2 SGK1 NDRG4 PNISR CLU GATM OLIG1 CYFIP2 CALCOCO1
